Paper: PMC3209668
Source: Rummagene, which extracts columns of genes from supplementary tables. Genes are given as human symbols even where the study used another organism, and not in the table's order.

Column: v1.xml-Table_1-Targeted_protein
Genes (6): ERBB3, GAB1, GAB2, IRS1, IRS2, PDGFRB
